Paper: PMC7592013
Gene lists read by software from the paper's tables and supplementary files (Rummagene). Names were converted to human gene symbols, whatever the organism studied; row order is not kept.

Column: jcav11p6902.nxml--Targets
Caption: Table **2**  Aptamers targeting markers of cancer cellsEpCAMCD133CD70PSMATenascin-CCD44KH1C12CD24IGHM
Genes (5): CD24, CD70, CD44, FOLH1, PROM1
